Paper: PMC6445056
Source: Rummagene, which extracts columns of genes from supplementary tables. Genes are given as human symbols even where the study used another organism, and not in the table's order.

Column: 12864_2019_5620_MOESM1_ESM.xls-S1-Unnamed_4
Caption: We next calculated the lineage-specific branch length (LSBL) [**1**]  Table S1. List of 30-kb windows on MGS genome with top 0.5% high-LSBL values. Table S2. Information of four genotyped SNPs in association study. Table S3. Genotypes and phenotypes of 116 crossbreeding sheep. Table S4. Linear regression models for genotype-to-phenotype association test. Table S5. Primer sequences in the present study. Table 6. Neutral test for retro-PPP1CC gene. (XLS 162 kb)
Genes (172): STK35, SF3A1, DYSF, OPRL1, ENPP2, JARID2, KCNQ1, FHIT, EXOC6B, TRIT1, MEI4, ADAM2, PTPN9, DMAC2, RASA2, TTC39B, DDX17, SKAP2, NCAPG, NIM1K, SPAG1, MTNR1A, REEP3, KCNMB2, SPINT2, LRRIQ1, RFX4, TF, ADGRB3, GLT1D1, SLC2A3, CRYL1, HELQ, RGS22, TBX15, CTNNA3, TAX1BP1, ASB1, TEKT1, CIB2, APBB2, TMEM17, NPBWR2, OCM, KRT74, ABCG2, GJB2, MBD5, ZEB2, TFDP2, DLC1, LHX8, VSX2, PEX14, SVIL, KCNN3, TIA1, STON2, LIN52, FMN1, ABI3BP, AFG2A, VRTN, FILIP1, ITGA6, TRPC1, ADAMTSL1, NWD2, MMP24, MYH11, FGF9, DYNLRB1, DMXL1, LTBP1, IFT88, SPNS3, SYN3, ATXN2L, ADA2, FHL3, PLCE1, PTPDC1, NUP210L, TMEM163, DMXL2, DNAJC5, GPD2, EPS8, LRIG1, FMO4, CUL2, NFE2L2, SNX7, IMPG1, XPO4, GNAQ, LRRC8B, RCSD1, CACNA2D3, ABCD4, SYNDIG1L, AGBL1, HS3ST2, CAMTA1, APLF, PPP1R21, KCNE4, EPHA4, CCNY, OBP2B, KCNK2, GJA3, PDGFD, ABHD16B, ALX4, DMRTB1, CDH2, IL38, PCOLCE2, CTIF, GCNT2, RGS6, ATM, MYZAP, RPRD1B, SP3, LMX1A, PDK1, PGK2, SPNS2, CCDC93, TCEA2, SPRED2, PIGU, SLC17A5, MMRN1, ABCC10, PRPF6, HEPHL1, CERS3, KDELR3, LRP8, SCLT1, SLC44A5, RAD51B, CDC42BPA, MYT1, ZMYM2, ERBB4, APMAP, ARHGAP15, RB1, ASCC3, GLIS1, TRIM24, ARHGAP21, BEND7, SIGLEC1, TPD52L2, GIT1, INPP4B, CDC6, NEUROG1, PDX1, IL17D, CHN2, CRADD, RCL1, ACSS1, EREG, NCKAP5, MTREX
